Paper: PMC6438912
Source: Rummagene, which extracts columns of genes from supplementary tables. Genes are given as human symbols even where the study used another organism, and not in the table's order.

Column: mmc1.docx-0-Gene
Caption: Multimedia component 1
Genes (9): ABCC6 CNGB1 IFT172 KIAA1549 LAMA1 OCA2 RP1L1 RPGRIP1 SDCCAG8
